Gene lists read by software from the paper's tables and supplementary files (Rummagene). Names were converted to human gene symbols, whatever the organism studied; row order is not kept.

Genes (16): ACP1, AKR1C3, ALDH3B1, COX6A1, CYP4F3, DECR1, DNAH8, FMO4, FMO5, FOXO1, GPX4, MGST2, POR, SIRT1, VDAC2, VDAC3
Column: antioxidants-14-00107.nxml-Table_3-Gene_Name

Paper: PMC11761254
